Gene lists read by software from the paper's tables and supplementary files (Rummagene). Names were converted to human gene symbols, whatever the organism studied; row order is not kept.

Genes (2286): A2M ABCA1 ABCC4 ABCD2 ABCG1 ABCG2 ABHD15 ABHD2 ABHD8 ABI3 ABLIM1 ABTB3 ACACB ACAN ACHE ACKR1 ACSF2 ACSL1 ACSL5 ACSM5 ACTA2 ACTG2 ACTL6B ACTN2 ADA ADAM11 ADAM12 ADAM28 ADAM9 ADAMDEC1 ADAMTS10 ADAMTS12 ADAMTS2 ADAMTS3 ADAMTS7 ADAMTS8 ADAMTS9 ADAP1 ADAP2 ADCY8 ADCYAP1 ADD2 ADGRA1 ADGRE2 ADGRE5 ADGRL3 ADGRV1 ADM ADM2 ADORA1 ADORA3 ADPRH ADRA2A ADRA2C ADRB1 ADRB2 AEN AFAP1L2 AFDN AFF2 AFF3 AGAP1 AGTPBP1 AGTRAP AHDC1 AHR AIF1 AJAP1 AK1 AK5 AKAIN1 AKAP5 AKR1C3 AKT3 ALCAM ALDH1A2 ALDH1A3 ALDH3B1 ALDH5A1 ALG3 ALKAL2 ALOX5AP ALPK1 ALPK3 ALPL AMBN AMER2 AMER3 AMIGO1 AMIGO2 AMOT AMPD3 ANGPTL2 ANKRD18A ANKRD29 ANKRD53 ANO4 ANO6 ANO8 ANXA4 ANXA5 AOAH AOX1 AP3B2 APBB1IP APBB3 APC2 APCDD1L APLP1 APOBR APOC1 APOC2 APOD APOE APOL4 APOL6 AQP9 ARFGEF3 ARHGAP10 ARHGAP20 ARHGAP22 ARHGAP25 ARHGAP28 ARHGAP30 ARHGAP31 ARHGAP33 ARHGAP42 ARHGAP6 ARHGAP9 ARHGEF26 ARHGEF5 ARID3B ARK2C ARL2BP ARL4A ARL4D ARL9 ARPC1B ARRDC2 ARSF ARSJ AS3MT ASAH1 ASCC3 ASIC4 ASPHD1 ASS1 ASTN2 ASXL3 ATL1 ATOH8 ATP10A ATP10B ATP13A3 ATP13A4 ATP2A3 ATP2B2 ATP2C2 ATP6V0A4 ATP6V0D2 ATP6V1G2 ATP8A1 ATP8A2 ATP8B4 AUTS2 AVPI1 AZIN2 B2M B3GALT1 B3GALT2 B3GNT7 B4GALNT1 B4GALNT4 B4GALT1 B4GALT6 BAALC BACE2 BAMBI BASP1 BATF BAZ2B BCAN BCAT1 BCHE BCL11A BCL11B BCL2 BCL2A1 BCL3 BCL6 BCOR BEND4 BEST3 BHLHE22 BHLHE41 BICDL1 BIN1 BIRC3 BLACAT1 BMERB1 BMP2 BMP6 BMP8B BMPR1B BOC BRCA2 BRINP1 BRINP2 BRINP3 BRME1 BRSK1 BSN BST2 BTBD17 BTBD8 BTBD9 BTK BTN3A1 BTN3A3 C11orf96 C14orf132 C1QA C1QB C1QC C1QL1 C1QTNF4 C1orf21 C2 C20orf96 C2CD2 C2orf80 C3 C3AR1 C3orf52 C3orf70 C4A C4B C4orf33 C5 C5AR1 C7 C8orf34 CA10 CA11 CA8 CABLES1 CABP7 CACNA1A CACNA1B CACNA1E CACNA1H CACNA2D4 CACNB1 CACNB3 CACNG1 CACNG5 CADM2 CADPS2 CALB1 CALB2 CALCRL CAMK2B CAMK2D CAMK2G CAMK4 CAMKK1 CAMKV CAMSAP3 CAPN5 CARD6 CARHSP1 CARMIL2 CARMIL3 CASK CASP1 CASP4 CASP6 CASP8 CASQ1 CASS4 CAV1 CAV2 CAVIN3 CAVIN4 CBFA2T2 CBFA2T3 CBLN2 CBLN4 CCBE1 CCDC112 CCDC122 CCDC136 CCDC177 CCDC186 CCDC69 CCDC74B CCDC80 CCDC85C CCDC86 CCDC88C CCER2 CCL2 CCL20 CCL22 CCL24 CCL3 CCL3L1 CCL4 CCL4L2 CCN1 CCND1 CCNG2 CCNI CCP110 CCR1 CCR5 CCR7 CCRL2 CCSAP CCSER1 CD109 CD14 CD163 CD180 CD2 CD22 CD24 CD247 CD274 CD300A CD300C CD300E CD300LB CD302 CD33 CD36 CD38 CD3D CD3E CD3G CD4 CD40 CD53 CD5L CD63 CD68 CD80 CD82 CD83 CD84 CD86 CD9 CD93 CDC14B CDC42EP3 CDC42EP4 CDCA7 CDH10 CDH12 CDH13 CDH20 CDH23 CDH3 CDH7 CDH8 CDHR3 CDK5 CDK5R1 CDK5R2 CDKL1 CDKL2 CDKL5 CDKN2A CDKN2B CDKN2D CDO1 CDON CDS1 CEBPA CEBPB CECR2 CELF3 CELF5 CELSR1 CELSR2 CELSR3 CENPVL3 CEP15 CFLAR CGAS CGREF1 CH25H CHAC1 CHAD CHD3 CHDH CHGA CHGB CHI3L1 CHIT1 CHN2 CHRDL1 CHRM1 CHRM3 CHRNA3 CHRNB2 CHRNB4 CHST11 CHST7 CITED4 CKB CLDN1 CLDN10 CLEC5A CLEC7A CLSTN2 CLVS1 CLVS2 CMKLR1 CMKLR2 CMPK2 CMTM5 CMTM7 CMTM8 CNIH2 CNIH3 CNMD CNP CNR1 CNTN1 CNTN2 CNTNAP3 CNTNAP3B CNTNAP5 COBL COL19A1 COL1A1 COL20A1 COL22A1 COL6A3 COL8A1 COL9A1 COL9A3 COLGALT2 COPRS CORO2B COTL1 COXFA4L3 CPLANE1 CPLX2 CPM CPNE8 CPVL CPZ CRABP1 CRACD CRACDL CRB2 CREB3L4 CREG1 CRH CRHBP CRHR2 CRIP2 CRLF2 CRMP1 CROCC CRYAB CRYBB1 CSDC2 CSF1 CSF1R CSF2RA CSGALNACT1 CSMD1 CSMD3 CSPG4 CSPG5 CSRNP3 CSRP2 CST3 CTHRC1 CTNNAL1 CTNS CTSA CTSB CTSC CTSD CTSH CTSL CTSS CTSZ CTXND1 CUX2 CX3CL1 CXCL16 CXCL8 CYB5R2 CYBB CYP1B1 CYP2J2 CYTH4 CYTIP CYTL1 DAAM1 DAAM2 DAB2 DACH2 DACT1 DAPK1 DAPP1 DAZ1 DBI DBN1 DBX2 DCLK3 DCSTAMP DCX DDAH2 DDX60L DEFB135 DENND2D DES DGKB DGKG DHRS9 DIO2 DIO3 DIP2B DIPK1A DIPK1C DIRAS2 DIRAS3 DISC1 DISP2 DISP3 DIXDC1 DKK1 DKK3 DKKL1 DLG2 DLK1 DLX5 DLX6 DMC1 DMD DMRT1 DMRT2 DMRTA2 DNAAF9 DNAH10 DNM1 DNM3 DNMT3B DOCK10 DOCK2 DOCK6 DOCK8 DOK2 DOK4 DOK5 DOK6 DOP1B DPF3 DPP10 DPP4 DPP6 DPP7 DPYSL2 DPYSL3 DPYSL5 DRAM1 DSG2 DSP DUOX1 DUSP10 DUSP2 DUSP5 DUSP6 DYNC1I1 E2F8 EBI3 ECRG4 EEF1AKMT1 EEF1AKMT4 EFEMP1 EFHD1 EFNA3 EFNA5 EFNB2 EFNB3 EFR3B EGFL7 EGR2 EHD3 EHD4 ELAPOR1 ELAVL2 ELAVL3 ELAVL4 ELF1 ELF4 ELFN1 ELFN2 ELK3 ELL2 ELL3 ELMO1 ELN EMID1 EMILIN2 EMILIN3 EML1 EMP1 EMX1 EMX2 ENC1 ENDOD1 ENG ENKUR ENO2 ENOSF1 ENPP2 ENTPD1 ENTREP1 EOGT EOMES EPB41L2 EPB41L4B EPCIP EPHA3 EPHA4 EPHA5 EPHA7 EPHB1 EPHB3 EPHB6 EPHX2 EPN2 ERBB3 ERG ERV3-1 ESM1 ESPN ETS1 ETS2 ETV1 EVA1B EVA1C EVI2A EVI2B EXOC4 EYA1 EYA2 EYA4 EZR FA2H FABP3 FABP4 FABP5 FADS3 FAH FAHD2B FAM107A FAM110C FAM111B FAM117B FAM124A FAM13A FAM171A2 FAM181B FAM193B FAM222A FAM241B FAM3B FAM53B FAM89A FARP2 FAS FAT1 FAT4 FAXDC2 FBLN1 FBLN2 FBLN5 FBXL2 FCER1G FCGBP FCGR1A FCGR2A FCGR3A FCGRT FCHO1 FCN1 FCRLA FERMT1 FERMT3 FEZF2 FGD4 FGF1 FGF11 FGF13 FGF14 FGF9 FGFBP3 FGFR2 FGL1 FGR FHDC1 FIBCD1 FIBIN FILIP1 FKBP11 FKBP1B FMNL1 FMOD FN3K FNBP1L FOLR2 FOSL1 FOXG1 FOXN3 FOXN4 FOXO1 FOXO6 FOXP2 FOXP4 FPR1 FREM2 FRMD3 FRMD4A FRMD4B FRMD6 FRMPD2 FRRS1L FRS3 FSD1L FSTL5 FTL FUT9 FXYD5 FZD2 FZD7 FZD8 FZD9 G0S2 GAB3 GABRA2 GABRA3 GABRA4 GABRA5 GABRB1 GABRB2 GABRE GABRG1 GABRG2 GABRQ GAD1 GADD45B GADD45G GAL GAL3ST1 GALNT10 GALNT13 GALNT15 GALNT16 GALNT9 GALR1 GAP43 GAREM1 GARIN5A GARNL3 GAS2 GASK1B GATM GBA1 GBE1 GCG GCK GCNT1 GDF15 GDF6 GDNF GFOD1 GFRA1 GGTA1 GHR GJA1 GJB1 GJB2 GJC1 GK GLDC GLI2 GLI3 GLIPR1 GLIPR2 GLMP GLRA2 GLRB GLRX5 GMFG GMPR GNA15 GNAL GNAO1 GNAZ GNB4 GNG3 GNG7 GNLY GOLGA6L4 GOLGA6L9 GOLGA7B GOLGA8A GP1BB GPAT3 GPC2 GPC4 GPNMB GPR12 GPR132 GPR137B GPR139 GPR155 GPR156 GPR158 GPR17 GPR171 GPR183 GPR34 GPR37L1 GPR39 GPR50 GPR61 GPR65 GPR84 GPRC5A GPRC5B GPRIN3 GPSM3 GPX3 GRAMD1B GRAMD2B GRAMD4 GRB14 GREB1 GRIA2 GRIA4 GRID1 GRID2 GRIK2 GRIK4 GRIN1 GRIP2 GRM2 GRM3 GRM5 GRM8 GRN GSE1 GSX1 GSX2 GUCA1A GUCY1A2 GXYLT2 GYG1 GZMA H2AJ H2BC5 HAGHL HAPLN3 HAS1 HAS2 HAVCR2 HBA1 HBA2 HBB HBG1 HBG2 HBZ HCAR2 HCFC1R1 HCK HCLS1 HCN3 HCN4 HCST HDAC9 HECTD4 HECW1 HEG1 HEPACAM HEPH HEPN1 HES6 HEXA HEXB HEY1 HEY2 HFE HHEX HHIP HHIPL1 HIC1 HID1 HIF1A HIF3A HIVEP2 HK2 HKDC1 HLA-B HLX HM13 HMGA1 HMGA2 HMSD HMX1 HPDL HPGDS HPSE HRK HS1BP3 HS3ST1 HS3ST3A1 HS3ST3B1 HS3ST5 HS6ST3 HSBP1L1 HSFX1 HSPA12A HSPB6 HTATIP2 HTR2A HTR2B HUNK ICA1 ICAM1 ICOSLG ID1 ID3 IER3 IFFO2 IFI16 IFI30 IFI44 IFNAR2 IFNLR1 IGDCC3 IGF2 IGF2BP2 IGFBP3 IGFBP5 IGFBPL1 IGSF1 IGSF21 IGSF3 IGSF6 IGSF8 IGSF9 IGSF9B IKBKE IKZF3 IL10RA IL12RB1 IL13RA1 IL17D IL17RD IL18 IL18R1 IL1A IL1B IL1R1 IL1RAP IL1RAPL1 IL1RN IL36R IL3RA IL4I1 IL4R IL6R IL6ST ILDR2 INA INAVA INHBA INKA2 INPP5J INSM1 INSYN2A INSYN2B INTU IPCEF1 IPO4 IQCN IQSEC2 IRAK2 IRF5 IRF8 IRX1 IRX2 ISG20 ISLR ISLR2 ISYNA1 ITGA5 ITGA8 ITGAM ITGAV ITGAX ITGB2 ITGB5 ITGB8 ITIH2 ITM2A ITPKA ITPRID1 ITPRIPL2 JAG1 JAG2 JAK3 JAKMIP1 JHY JPH1 JUN KALRN KANK1 KANTR KAT2B KAT6B KBTBD8 KCNAB1 KCNB2 KCND2 KCNE3 KCNF1 KCNG1 KCNH5 KCNH7 KCNIP1 KCNIP3 KCNIP4 KCNJ10 KCNJ16 KCNJ3 KCNJ5 KCNJ9 KCNK1 KCNK13 KCNK3 KCNK9 KCNMA1 KCNMB4 KCNN1 KCNN3 KCNQ3 KCNQ5 KCNS1 KCNS3 KCNV1 KCTD13 KCTD16 KCTD7 KDR KERA KHDRBS2 KHDRBS3 KIAA0040 KIAA0319 KIAA0408 KIF13A KIF21A KIF21B KIF26A KIF26B KIF3C KIF5A KIF5C KIFC2 KIFC3 KIRREL2 KIZ KLF15 KLF7 KLF8 KLHL13 KLHL14 KLHL3 KLHL35 KLHL4 KLHL6 KLRB1 KLRC2 KLRC3 KNDC1 KRABD2 L1CAM L3HYPDH L3MBTL1 LACC1 LACTB2 LAIR1 LAMA3 LAMA4 LAPTM4B LAPTM5 LAT2 LCK LCP1 LCP2 LDLRAD3 LDLRAD4 LDOC1 LEMD1 LGALS9 LGMN LGR4 LHFPL2 LHFPL3 LHFPL6 LHX6 LILRA2 LILRA6 LILRB3 LILRB4 LIMCH1 LIMS1 LIMS2 LIMS3 LIN7B LINGO1 LINGO3 LIPA LIPG LIX1 LMO3 LMTK1 LNX1 LONRF3 LOXL1 LOXL2 LPAR2 LPAR5 LPCAT2 LPL LPXN LRFN5 LRP1B LRP8 LRRC15 LRRC17 LRRC25 LRRC3 LRRC3B LRRC45 LRRC4C LRRC55 LRRC7 LRRK2 LRRN1 LRRTM1 LRRTM3 LRRTM4 LRTM2 LSAMP LSMEM1 LST1 LTB LTBR LUZP2 LY6H LY86 LY96 LYN LYPD1 LYPD6 LYPD6B LYZ LZTS1 MAEL MAG MAGEE1 MAGI2 MALL MAMDC2 MAML2 MAML3 MAMLD1 MAMSTR MAN2A1 MANBA MAP1B MAP1LC3C MAP2K6 MAP3K1 MAP3K9 MAP4 MAP6 MAP7D3 MAPK11 MAPK13 MAPK15 MAPK7 MAPK8 MAPK8IP2 MAPT MARCHF3 MARCHF4 MAST1 MATCAP1 MATK MATN2 MATR3 MBP MCAM MCC MCF2L MCHR1 MCRIP2 MCTP1 MCUB MDGA1 MDGA2 MDK MEGF11 MEIKIN MEIS2 MET METRN MEX3B MFAP2 MFAP4 MFGE8 MFSD1 MFSD2A MGAT4A MGAT4C MGAT5B MGST1 MGST2 MIEF2 MILR1 MINAR1 MITF MKI67 MLLT11 MLLT3 MMP11 MMP16 MMP19 MMP2 MMP28 MMP3 MMP7 MMP9 MMS22L MN1 MNDA MNS1 MOB3C MOXD1 MPEG1 MPIG6B MPP1 MPP2 MPP3 MPPED1 MPPED2 MPV17L MR1 MS4A1 MS4A14 MS4A4A MS4A6A MS4A7 MSANTD3-TMEFF1 MSR1 MSRB3 MT3 MTCL2 MTCL3 MTMR7 MTNR1B MTTP MTURN MXRA8 MYB MYC MYCN MYL9 MYLIP MYO18A MYO1F MYO3A MYO5C MYO7B MYOF MYOM2 MYT1L NABP1 NALCN NAPB NAV3 NBEA NCALD NCAM2 NCEH1 NCF2 NCF4 NCKAP1L NDST3 NECAB2 NEDD4L NEFL NEGR1 NELL2 NETO1 NEU4 NEUROD1 NEUROD2 NEUROD4 NEUROD6 NEUROG1 NEUROG2 NFAM1 NFASC NFATC1 NFIA NFIB NFIX NFKBIA NFKBIE NGF NGFR NHLH1 NHSL3 NIM1K NINJ1 NINJ2 NIPSNAP1 NIPSNAP3A NIPSNAP3B NKAIN1 NKAIN2 NKAIN3 NKAIN4 NKD1 NKX2-2 NLGN3 NLGN4Y NLRC4 NLRC5 NLRP3 NMB NMNAT2 NMRK2 NNAT NOMO1 NOVA1 NPAS3 NPB NPL NPPC NPR1 NPTX2 NPTXR NR0B1 NR2F1 NR3C1 NRBF2 NRBP2 NREP NRG1 NRIP3 NRN1 NRP2 NRROS NRSN1 NSG1 NSG2 NT5DC3 NT5E NTN1 NTNG1 NTRK2 NTRK3 NUAK1 NUMA1 NUTM2B NUTM2D NXPH1 NXPH2 NXPH4 NYAP1 NYNRIN OASL OBSCN OGFRL1 OGN OLFML3 OLIG1 OLIG2 OLR1 OMG ONECUT2 OPCML OPLAH OPTN OSBPL10 OSCAR OSGIN1 OSM OTX2 OXTR P2RX4 P2RX7 P2RY1 P2RY12 P2RY13 PABPC5 PADI2 PAFAH1B3 PAIP2B PAK1 PAK3 PAK5 PALM PALM3 PALMD PAMR1 PAPPA2 PAQR5 PAQR9 PARM1 PARP6 PARP8 PARVB PARVG PASK PAX6 PBX1 PBX3 PCBP4 PCDH1 PCDH10 PCDH15 PCDH17 PCDH19 PCDH20 PCDH8 PCDHA13 PCDHA3 PCDHB13 PCDHB14 PCDHGC3 PCDHGC4 PCDHGC5 PCLO PCOLCE2 PCSK6 PDCD1 PDE1A PDE1C PDE4B PDE7B PDE8A PDGFA PDGFB PDGFD PDGFRA PDK2 PDK4 PDZD2 PDZD4 PEAK1 PECAM1 PENK PFKP PGAM2 PGBD5 PGF PHF21B PHLDA1 PHLDA2 PHOSPHO1 PHYHD1 PHYHIP PI4K2A PICK1 PID1 PIEZO1 PIK3AP1 PIK3C2B PIK3CG PIK3R2 PIK3R3 PIK3R5 PILRA PKP2 PLA2G12A PLA2G3 PLA2G4A PLA2G4B PLA2G4C PLA2G7 PLAAT1 PLAAT3 PLAAT5 PLAG1 PLAGL1 PLAU PLAUR PLBD1 PLCB4 PLCE1 PLCG2 PLCH1 PLCH2 PLCXD2 PLD4 PLD5 PLD6 PLEK PLEKHA2 PLEKHA4 PLEKHA5 PLEKHA7 PLEKHB1 PLEKHG4B PLEKHG5 PLEKHH2 PLEKHO2 PLIN2 PLLP PLOD2 PLOD3 PLPP4 PLPPR3 PLPPR4 PLSCR1 PLVAP PLXDC2 PLXNA2 PLXNA3 PLXNA4 PLXNB3 PLXNC1 PLXND1 PMP2 PNOC PNP POLB POPDC1 POPDC3 POU3F1 POU3F2 POU3F3 PPARG PPFIA2 PPM1H PPP1R16B PPP1R17 PPP1R1A PPP1R1B PPP1R3B PPP2R2C PPP2R5A PRDM1 PRDM16 PRDM8 PRICKLE2 PRKAR2B PRKCB PRKD1 PRKG2 PRKX PROCR PROKR2 PROM1 PROX1 PRR36 PRR5L PRRG3 PRRT2 PRRX1 PRSS12 PRSS23 PRSS27 PRTG PSD2 PSD3 PSD4 PSG11 PSMG1 PTAFR PTCHD1 PTGDS PTGER4 PTGS1 PTPN6 PTPN7 PTPRE PTPRG PTPRJ PTPRN PTPRS PTPRT PTPRU PTPRZ1 PWWP3B PXDC1 PYCARD R3HDM2 RAB11FIP4 RAB20 RAB26 RAB29 RAB31 RAB38 RAB3A RAB3D RAB3IL1 RAB3IP RAB6B RAB7B RALGPS1 RAMP1 RAP1GAP RAP1GAP2 RASA3 RASA4 RASA4B RASAL3 RASD2 RASGEF1C RASGRP1 RASGRP3 RASL11B RASSF10 RASSF3 RASSF5 RBFOX1 RBFOX2 RBFOX3 RBM47 RBMS1 RBMS3 RBPMS2 RCAN3 RCL1 RCOR2 REC8 REEP1 REEP3 REM2 RENBP RETREG1 REV3L RFLNB RFX4 RGCC RGMB RGN RGS1 RGS10 RGS17 RGS19 RGS4 RGS6 RHBDF1 RHBDF2 RHOG RHOH RHOV RILPL2 RIMBP2 RIMS3 RIN1 RIN3 RINL RIOX2 RIPK2 RIPOR2 RIPPLY2 RIT2 RLBP1 RNASE1 RNASE6 RNASET2 RND2 RNF112 RNF125 RNF128 RNF13 RNF144B RNF182 RNFT1 ROBO1 ROBO2 ROBO4 RORB RPP25L RPRM RPS6KA1 RRAGD RREB1 RTKN RTL1 RTN1 RTN2 RTN4R RTN4RL1 RTP5 RUBCNL RUNX1 RUNX1T1 RUNX2 RUSC1 RUSC2 RYR1 S100A1 S100A11 S100A2 S100A4 S100A8 S100A9 S100B S1PR2 S1PR3 SACK1G SALL3 SAMD12 SAMD14 SAMD3 SAMHD1 SAMSN1 SANBR SASH1 SATB2 SBK1 SCAND3 SCD5 SCGN SCIN SCN1A SCN3B SCN8A SCN9A SCPEP1 SCRG1 SCRT1 SCRT2 SCUBE1 SCUBE2 SDC3 SDK2 SDS SEC14L2 SEL1L3 SELL SEMA3A SEMA3C SEMA3D SEMA4A SEMA4D SEMA4G SEMA5A SEMA5B SEMA6C SEPTIN1 SEPTIN3 SEPTIN5 SERINC2 SERPINA1 SERPINB1 SERPINB2 SERPINB8 SERPINB9 SERPIND1 SERPINE2 SERPING1 SERPINI1 SERTAD1 SERTAD4 SETBP1 SETD9 SEZ6 SEZ6L SEZ6L2 SFRP1 SFRP4 SGCD SGCG SGCZ SGIP1 SGK1 SGSM1 SH2B3 SH2D1A SH2D3C SH2D4A SH2D5 SH3BP4 SH3D19 SH3GL2 SH3GL3 SH3KBP1 SH3PXD2A SH3RF1 SH3TC1 SHANK1 SHANK2 SHC3 SHD SHF SHISA4 SHISA6 SHISA7 SHISA9 SHISAL1 SHROOM2 SHROOM3 SHTN1 SIGLEC10 SIGLEC14 SIGLEC7 SIGLEC8 SIGLEC9 SIRPA SIRPB1 SIRT2 SIX1 SIX4 SKAP2 SKIDA1 SLA SLAMF7 SLC11A1 SLC15A3 SLC16A10 SLC16A3 SLC17A6 SLC17A7 SLC1A1 SLC22A23 SLC22A3 SLC22A4 SLC22A5 SLC24A2 SLC25A19 SLC25A48 SLC27A1 SLC29A1 SLC29A2 SLC29A3 SLC2A13 SLC31A2 SLC35D2 SLC35F1 SLC37A1 SLC37A2 SLC38A6 SLC38A7 SLC43A3 SLC44A1 SLC4A7 SLC4A8 SLC5A6 SLC66A3 SLC67A1 SLC6A15 SLC6A6 SLC7A14 SLC7A2 SLC7A7 SLC8A2 SLC8A3 SLC9A9 SLCO2B1 SLCO4A1 SLCO4C1 SLCO5A1 SLFN11 SLITRK1 SLITRK2 SLITRK3 SLITRK5 SMIM10L2A SMIM14 SMIM18 SMIM3 SMPD3 SNAP23 SNAPC1 SNCAIP SNCB SNTA1 SNTG1 SNX22 SNX8 SORBS2 SORCS1 SORCS2 SORCS3 SORL1 SOX10 SOX11 SOX13 SOX2 SOX3 SOX6 SOX8 SP5 SP8 SP9 SPACDR SPARCL1 SPART SPATA18 SPATA6 SPATS1 SPATS2L SPEG SPHK1 SPHKAP SPI1 SPIN4 SPINK1 SPINT2 SPIRE2 SPOCD1 SPOCK1 SPON1 SPON2 SPP1 SPRED1 SPRY1 SPRY2 SPRY4 SPSB1 SPTB SPTBN4 SQOR SRCIN1 SRD5A1 SREBF1 SRGAP3 SRGN SRPX SRRM4 SRSF8 SSBP2 SSPN SST SSTR1 SSTR2 SSX2IP ST14 ST18 ST3GAL5 ST3GAL6 ST6GAL1 ST6GAL2 ST8SIA2 ST8SIA4 STAB1 STARD8 STC1 STEAP1 STEAP1B STEAP3 STK10 STK32A STK32B STMN1 STMN2 STOX1 STOX2 STRA6 STRIP2 STUM STX11 STX1A STXBP2 SUCNR1 SULF2 SULT1A4 SULT4A1 SUN2 SUSD4 SUSD5 SVIP SVOP SWAP70 SYCP3 SYK SYNDIG1 SYNE2 SYNGAP1 SYNGR1 SYNGR2 SYNJ2 SYNPR SYT1 SYT13 SYT14 SYT17 SYT2 SYT3 SYT4 SYT5 SYT6 SYT7 SYT9 TAC3 TAFA2 TAGAP TAL1 TAL2 TASL TBC1D2 TBC1D30 TBC1D4 TBR1 TBXAS1 TCERG1L TCF12 TCF15 TCF19 TCF4 TCF7L1 TCF7L2 TCIRG1 TDRD6 TENM4 TESK2 TET1 TEX9 TFAP2C TFAP2D TFEC TFPI2 TGFA TGFBR2 TGIF1 THBS2 THEMIS THEMIS2 THRA THRB TIFA TIGD3 TIMP1 TIMP4 TIPE2 TKTL1 TLCD1 TLCD3A TLCD3B TLR1 TLR2 TLR4 TLR5 TLR6 TLR7 TM4SF1 TM6SF1 TMBIM1 TMC6 TMC7 TMC8 TMCC2 TMCC3 TMEFF1 TMEFF2 TMEM100 TMEM106A TMEM108 TMEM117 TMEM121 TMEM130 TMEM132A TMEM132B TMEM132C TMEM132E TMEM144 TMEM14A TMEM150C TMEM151B TMEM178A TMEM229B TMEM243 TMEM255A TMEM273 TMEM35A TMEM35B TMEM45A TMEM47 TMEM51 TMEM52B TMEM63C TMEM64 TMEM74 TMIGD3 TMSB15B TMT1B TMTC2 TMTC4 TNF TNFAIP2 TNFAIP3 TNFAIP6 TNFRSF10B TNFRSF11B TNFRSF14 TNFRSF18 TNFRSF1B TNFRSF25 TNFSF15 TNFSF8 TNFSF9 TNR TNRC18 TNS3 TOM1 TOP6BL TOR4A TPBG TPP1 TPSAB1 TPSB2 TPST2 TPTEP2-CSNK1E TRADD TRAF1 TRAF3 TRAF3IP2 TREM1 TREM2 TRIB2 TRIM14 TRIM2 TRIM25 TRIM3 TRIM36 TRIM38 TRIM46 TRIM58 TRMT9B TRNP1 TRPM8 TRPV2 TSC22D4 TSHZ1 TSLP TSPAN11 TSPAN12 TSPAN18 TSPAN2 TSPAN7 TSPOAP1 TSSK3 TSSK4 TSTD1 TTC28 TTC9 TTLL7 TTYH2 TUBA1A TUBB TUBB3 TYMP TYROBP UAP1L1 UBE2E2 UBE2QL1 UBL3 UBTD1 UGT8 ULK1 ULK2 UNC13B UNC5A UNC5C UNC5D UNC79 UNC93B1 UPP1 USP2 USP35 USP43 USP9Y UST UVSSA VAMP8 VASH1 VASH2 VAV1 VAV3 VAX2 VCAN VEPH1 VGF VIP VSIG4 VSTM2B VSTM2L VSTM4 VWF VXN WAS WDFY4 WDR47 WDR49 WDR86 WFDC1 WIF1 WIPF1 WIPF3 WLS WNK2 WNT11 WNT2 WNT3 WNT5A WNT7A WNT7B WSCD1 WWC1 XIRP1 XKR4 XKR7 XYLT1 YPEL1 YPEL4 ZACN ZBTB18 ZBTB20 ZBTB46 ZBTB8A ZC2HC1A ZCCHC12 ZCCHC18 ZCCHC24 ZDHHC13 ZDHHC14 ZDHHC23 ZFHX2 ZFHX4 ZFP36L2 ZFTA ZIC1 ZIC4 ZMAT1 ZMAT3 ZMAT4 ZMIZ2 ZMYM3 ZNF135 ZNF185 ZNF267 ZNF292 ZNF33A ZNF33B ZNF365 ZNF395 ZNF425 ZNF469 ZNF471 ZNF491 ZNF503 ZNF521 ZNF536 ZNF540 ZNF560 ZNF704 ZNF713 ZNF737 ZNF793 ZNF804A ZNF821 ZNF836 ZNF852 ZP3 ZSCAN2 ZSWIM5
Column: 41467_2024_48118_MOESM4_ESM.xlsx-DE_Fetal_CD140a_vs_CD140a--External_Gene_Name

Genes (2318): A2M ABCA1 ABCG1 ABHD12 ABHD2 ABI1 ABL2 ABRACL ACADM ACAT2 ACOT13 ACOT7 ACP1 ACP2 ACSL1 ACSL5 ACTG1 ACTL6A ACTN1 ACTR2 ACVR1 ACVRL1 ADAM28 ADAM9 ADAP2 ADCY4 ADGRE5 ADGRF5 ADGRL2 ADGRL3 ADGRL4 ADGRV1 ADH5 ADI1 ADISSP ADM ADPGK AFAP1L1 AFDN AGPAT2 AGRN AIF1 AKAP13 AKAP9 AKIRIN2 AKR1B1 AKR7A2 ALDH1A2 ALG3 AMD1 AMDHD2 AMER2 ANAPC16 ANGPT2 ANGPTL1 ANGPTL4 ANKRD12 ANKRD13A ANKRD28 ANKS1B ANP32A ANP32B ANP32E ANPEP ANXA1 ANXA11 ANXA2 ANXA4 ANXA5 AP1B1 AP1S1 AP1S2 AP2S1 APBB1IP APEX1 APLN APLP1 APLP2 APOC1 APOC2 APOD APOE APP ARAP1 ARC ARF1 ARF4 ARHGAP18 ARHGAP21 ARHGAP25 ARHGAP26 ARHGAP27 ARHGAP29 ARHGAP30 ARHGDIB ARID3A ARID4A ARID5A ARID5B ARL2BP ARL4A ARL4C ARL6IP1 ARL6IP4 ARL6IP6 ARL8B ARMC9 ARPC1A ARPC1B ARPC2 ARPC3 ARPC4 ARPC5 ARRB1 ARRB2 ASAH1 ASB3 ASCL1 ASIC4 ATAD2 ATAT1 ATCAY ATF3 ATF4 ATF5 ATG7 ATIC ATL1 ATOSB ATOX1 ATP13A3 ATP1A2 ATP1B1 ATP1B2 ATP2B1 ATP5F1C ATP5F1E ATP5MC3 ATP5PD ATP5PO ATP6AP1 ATP6AP2 ATP6V0B ATP6V0D1 ATP6V0E1 ATP6V0E2 ATP6V1B2 ATP6V1C1 ATP6V1F ATP6V1G1 ATP6V1H ATRX ATXN10 AUP1 AURKB AUTS2 AVPI1 AXL B2M B3GNT2 B3GNT5 BAALC BAG3 BAMBI BANP BASP1 BAX BCAN BCAP31 BCAR3 BCAT1 BCHE BCKDK BCL2A1 BCL2L1 BCL2L11 BCL6B BCL7A BCL7B BEX1 BEX2 BEX3 BEX4 BGN BHLHE22 BHLHE40 BHLHE41 BID BIN1 BIN2 BIRC5 BLOC1S2 BLVRB BMERB1 BPTF BRD2 BRD3 BRI3 BRINP1 BSDC1 BST2 BTF3 BTG1 BTG2 BTK BUD31 C11orf58 C11orf96 C12orf57 C14orf132 C19orf53 C1QA C1QB C1QBP C1QC C1QL1 C1orf162 C1orf21 C1orf54 C2CD4B C3 C3AR1 C4orf46 C5AR1 C5orf24 C8orf33 CA12 CA2 CACYBP CADM1 CADM2 CADM4 CADPS CALD1 CALHM2 CAMK1 CAMK2D CAMK2N1 CAMK4 CAMLG CAP1 CAPG CAPZA1 CARD19 CARD6 CASK CASP3 CASP4 CAST CAV1 CAV2 CAVIN2 CAVIN3 CBFA2T2 CCDC102B CCDC112 CCDC167 CCDC3 CCDC50 CCDC85B CCDC88A CCL2 CCL3 CCL3L1 CCL4 CCL4L2 CCN1 CCN2 CCNB1 CCNB1IP1 CCNB2 CCND1 CCND2 CCNG2 CCNI CCNL1 CCR1 CCR7 CCRL2 CCT2 CCT3 CCT4 CCT5 CCT6A CCT7 CCT8 CD14 CD164 CD180 CD200 CD24 CD276 CD300A CD34 CD36 CD37 CD40 CD44 CD48 CD52 CD53 CD55 CD58 CD59 CD63 CD68 CD74 CD82 CD83 CD84 CD9 CD99 CDC42EP1 CDC42EP3 CDC42SE1 CDCA3 CDCA4 CDCA7 CDH2 CDH5 CDK1 CDK17 CDK4 CDK5R1 CDK6 CDKN1A CDKN1B CDKN1C CDKN2A CDKN2AIP CDKN3 CDO1 CDT1 CDV3 CEBPA CEBPB CEBPD CEBPG CELF1 CELF2 CELF5 CENPF CENPH CENPK CENPM CENPU CENPV CENPW CEP15 CEP170 CEP57 CERS2 CERS6 CFD CFLAR CHCHD10 CHCHD3 CHCHD5 CHCHD7 CHD3 CHD7 CHD9 CHI3L1 CHIC2 CHID1 CHLSN CHMP1B CHPF CHPT1 CHST11 CHST7 CHTOP CIAO2A CIB1 CIRBP CISD3 CITED1 CITED2 CKAP2 CKB CKS1B CKS2 CLDN5 CLEC14A CLEC2B CLEC7A CLIC1 CLK1 CLMP CLN8 CLSPN CLU CMC1 CMC2 CMSS1 CMTM3 CMTM6 CMTM7 CNDP2 CNKSR2 CNN3 CNOT2 CNOT7 CNP CNPY2 CNPY3 CNR1 CNTN1 COA4 COBLL1 COL18A1 COL1A2 COL20A1 COL3A1 COL4A1 COL4A2 COL5A2 COL5A3 COL6A2 COL9A1 COLEC12 COMMD6 COPS8 COPS9 COPZ1 COQ10B CORO1A CORO1B COTL1 COX14 COX17 COX7A2 COX7C COXFA4 COXFA4L2 COXFA4L3 CPE CPEB4 CPVL CRABP2 CRACDL CRADD CREB5 CREG1 CREM CRH CRIP2 CRMP1 CSF1 CSF1R CSF2RA CSK CSKMT CSNK1D CSPG5 CSRNP1 CSRP2 CST3 CSTB CTHRC1 CTNNBIP1 CTSA CTSB CTSC CTSD CTSH CTSL CTSS CTSZ CUEDC2 CXADR CXCL14 CXCL16 CXCL2 CXCL3 CXCL8 CXCR4 CYB5R4 CYBA CYBB CYFIP1 CYRIB CYSTM1 CYTH1 CYTH4 CYTIP CYYR1 DAAM1 DAB2 DARS1 DBI DBN1 DCAF13 DCLK1 DCN DCTN2 DCTPP1 DCX DCXR DDAH2 DDIT3 DDIT4 DDR1 DDX1 DDX17 DDX24 DDX39A DDX5 DDX60L DEF8 DEK DENND2D DERA DES DESI1 DGCR6L DHDH DHFR DHRS9 DIRAS3 DKK3 DLC1 DLL4 DLX1 DLX2 DLX5 DNAJB1 DNAJB4 DNAJB6 DNAJC12 DNAJC19 DNAJC9 DNER DNM2 DNM3 DNMT1 DOCK10 DOCK4 DOCK8 DOCK9 DOK1 DOK2 DOK5 DOK6 DOT1L DPEP1 DPF3 DPP7 DPYSL2 DRAM2 DRAP1 DSEL DST DSTN DTD1 DTNA DTYMK DUOX1 DUSP1 DUSP14 DUSP2 DUSP3 DUSP4 DUSP5 DUSP6 DUT DYNC1I2 DYNC1LI1 DYNC1LI2 DYNC2I2 DYNLL1 DYNLT1 DYNLT2B EBF1 EBNA1BP2 ECHS1 ECI2 ECSCR EDNRA EEF1A1 EEF1A2 EEF1B2 EEF1D EEF2 EEPD1 EFEMP2 EFHD2 EFNA1 EFNB2 EGFL7 EGFR EGR1 EHD4 EID1 EIF1 EIF1AY EIF1B EIF3F EIF3K EIF3L EIF3M EIF4A1 EIF4A2 EIF4B EIF4E EIF4EBP1 EIF4G2 ELAVL2 ELAVL3 ELAVL4 ELF1 ELK3 ELL2 ELMO1 ELOVL1 ELP2 EMCN EMD EML1 EML4 EMP1 EMP2 EMP3 EMX2 ENC1 ENG ENO1 ENOPH1 ENTPD1 EOMES EPAS1 EPC1 EPHA3 EPHX4 EPN2 EPS8 ERG28 ERGIC1 ERH ESAM ESD ESF1 ETFB ETS1 ETS2 ETV1 EVA1B EVI2A EVI2B EVL EXOSC8 EZH2 EZR F3 FABP3 FABP4 FABP5 FABP7 FADS1 FAH FAM107A FAM110B FAM124B FAM13A FAM181B FAM184B FAM20C FAM241A FAM3C FAM43A FAM50A FAM89A FAU FBL FBLN1 FBXO21 FBXO32 FBXO5 FBXW5 FCER1G FCGR1A FCGR2A FCGR3A FCGRT FDFT1 FDPS FDXR FEN1 FERMT3 FGFBP3 FGFR1 FGR FH FHL1 FHL2 FHOD1 FIBIN FILIP1L FKBP15 FKBP1A FKBP2 FKBP3 FLI1 FLII FLNA FLNB FLNC FLOT1 FLT1 FMNL1 FMNL2 FN1 FNBP1 FNBP1L FNIP2 FOLR2 FOS FOXC1 FOXF1 FOXF2 FOXG1 FOXN3 FOXO1 FOXP1 FRG1 FRMD4A FRMD4B FRZB FSCN1 FSTL1 FTH1 FTL FURIN FUS FUT9 FXYD5 FXYD6 FYB1 FYN G6PD GABARAPL1 GABARAPL2 GABRE GAD1 GAD2 GADD45A GADD45B GADD45G GALE GALNT18 GAP43 GAPDH GAS1 GAS7 GATA2 GATM GCA GCLC GCLM GCSH GDAP1L1 GDF15 GDI2 GFAP GFOD1 GGA1 GGA2 GGCT GGH GGT5 GIMAP1 GIMAP4 GIMAP7 GINS2 GJA1 GK GLA GLIPR1 GLIPR2 GLIS3 GLMP GLO1 GLRX GLRX5 GLTP GLUD1 GLUL GM2A GMFG GMIP GMNN GNA13 GNA15 GNAI1 GNAI2 GNAO1 GNAS GNG11 GNG12 GNG2 GNG3 GNG5 GNS GOLGA7B GOLIM4 GPAT3 GPBP1 GPC2 GPD1 GPM6A GPM6B GPNMB GPR137B GPR183 GPR34 GPR65 GPR82 GPSM3 GPX1 GPX3 GPX4 GRAP GRB14 GRB2 GRHPR GRIA2 GRID2 GRINA GRN GSDME GSN GSTA4 GSTO1 GSTP1 GSX2 GTF2F2 GTF3C6 GTSE1 GUCD1 GUK1 GYPC H1-2 H1-3 H2AC6 H2AJ H2AX H2AZ1 H2AZ2 H2BC21 H3-3A H3-3B H4C3 HAT1 HAUS1 HAVCR2 HBEGF HCK HCLS1 HCST HDAC2 HEBP1 HELLS HES1 HES4 HES6 HEXA HEXB HEXIM1 HHEX HIC1 HIF1A HIGD1A HIGD1B HIKESHI HINT1 HIPK2 HIVEP2 HLA-A HLA-B HLA-C HLA-E HLX HM13 HMGA1 HMGB1 HMGB2 HMGB3 HMGCS1 HMGN2 HMGN3 HMGXB4 HMOX1 HNRNPA0 HNRNPA1 HNRNPA2B1 HNRNPA3 HNRNPAB HNRNPD HNRNPDL HNRNPH3 HNRNPK HNRNPM HNRNPR HNRNPU HOPX HPCAL1 HPF1 HPGDS HPS1 HS3ST1 HSBP1 HSD17B10 HSD17B12 HSD17B14 HSD3B7 HSP90AA1 HSP90AB1 HSP90B1 HSPA12B HSPA1A HSPA1B HSPA2 HSPA5 HSPA8 HSPB1 HSPH1 HTATIP2 HTRA1 ICAM1 ICAM2 ID1 ID2 ID3 ID4 IDH1 IDH2 IDI1 IER3 IFI16 IFI27 IFI30 IFI44L IFI6 IFITM1 IFITM2 IFITM3 IFNAR2 IFNGR1 IFNGR2 IFRD1 IFT25 IFT57 IGDCC3 IGF2BP2 IGFBP2 IGFBP4 IGFBP7 IGSF10 IGSF6 IKZF1 IL10RA IL11 IL18 IL1B IL1RN IL32 IL33 IL33R IL4I1 IL4R IL6R ILF2 ILF3 ING4 INHBA INTS6 IP6K2 IPCEF1 IRAK1 IRAK2 IRF8 IRS2 ISG15 ISG20 ITGA1 ITGA10 ITGA11 ITGA5 ITGAX ITGB1 ITGB2 ITGB3BP ITGB5 ITIH5 ITM2A ITM2C ITPKB ITPR2 ITPRIP JAG1 JAK1 JARID2 JCAD JMJD1C JOSD2 JPT1 JUN JUNB JUP KANK1 KANK3 KARS1 KAT6B KCNAB2 KCND2 KCNF1 KCNIP1 KCNJ2 KCNJ8 KCNK6 KCNMA1 KCNN2 KCNN3 KCTD12 KCTD6 KDM5B KDR KHDRBS1 KHDRBS3 KIAA0930 KIAA1671 KIDINS220 KIF1A KIF21A KIF22 KIF5C KIFC1 KITLG KLC1 KLF10 KLF2 KLF4 KLF6 KLF7 KLHDC8A KLHL21 KLHL35 KMT2A KMT2E KRT10 LACTB LAIR1 LAMA4 LAMC1 LAMTOR1 LAMTOR2 LAPTM5 LASP1 LAT2 LAYN LCP1 LCP2 LDHA LDHB LDLR LEF1 LEPROTL1 LGALS1 LGALS3 LGALS9 LGMN LHFPL2 LHX2 LILRB4 LIMA1 LIMD2 LIMS1 LIPA LITAF LMCD1 LMNA LMNB1 LMNB2 LMO1 LMO2 LMO4 LPAR5 LPAR6 LPL LPXN LRATD1 LRP10 LRP8 LRRC32 LRRC39 LRRC3B LRRC4C LRRC7 LRRFIP1 LSAMP LSM3 LSM4 LSM5 LSM6 LSP1 LSR LST1 LTBR LUC7L3 LURAP1L LUZP1 LUZP2 LXN LY86 LY96 LYL1 LYN LYPD1 LYPLA1 LYSET LYST M6PR MACO1 MACROH2A1 MAD2L1 MAD2L2 MAFB MAFF MAFG MAFK MAGED2 MAGOH MAGOHB MALT1 MANF MAP1A MAP1B MAP1LC3A MAP1LC3B MAP2 MAP2K3 MAP3K1 MAP3K11 MAP3K8 MAPK13 MAPK1IP1L MAPKAPK2 MAPKAPK3 MAPT MARCKSL1 MAST4 MATK MBD4 MBOAT7 MBP MCAM MCL1 MCM3 MCM5 MCM7 MCOLN1 MCRIP2 MCUB MDFI MDH1 MDK MEA1 MECOM MEDAG MEF2C MEIS2 MELTF MERTK MEST METRN METTL5 MEX3A MEX3B MFGE8 MFNG MFSD1 MFSD12 MGAT1 MGLL MGST1 MGST2 MICOS13 MIF MIS18A MITF MIX23 MKI67 MKNK1 MLF1 MLF2 MLLT11 MLLT3 MLX MMAB MMP14 MMP16 MMP19 MN1 MNS1 MOB1A MOB4 MORF4L2 MOXD1 MPHOSPH8 MPP1 MPPED2 MRFAP1 MRNIP MRPL11 MRPL14 MRPL28 MRPL3 MRPL33 MRPL34 MRPL51 MRPL9 MRPS6 MRTO4 MS4A7 MSC MSMO1 MSN MSR1 MSX1 MT-ATP6 MT-CO1 MT-CO2 MT-CO3 MT-CYB MT-ND1 MT-ND2 MT-ND3 MT-ND4 MT-ND5 MT-ND6 MT1E MT2A MT3 MTCH1 MTCH2 MTF2 MTHFD1 MTMR14 MTUS1 MXI1 MYC MYCT1 MYDGF MYH9 MYL12A MYL6 MYL6B MYLIP MYLK MYO10 MYO1B MYO1E MYO1F MYO9B MYT1 MYT1L MZT2B N4BP2L2 N4BP3 NAA10 NAA20 NABP1 NACA NAE1 NAGA NAGK NAMPT NANS NASP NAXE NBL1 NCALD NCAM1 NCAN NCAPH2 NCEH1 NCKAP1L NCOR1 NDN NDRG1 NDUFA11 NDUFA5 NDUFA8 NDUFB11 NDUFB4 NDUFB7 NDUFB8 NDUFB9 NDUFS2 NDUFS6 NDUFS8 NECAP2 NECTIN2 NEDD4L NEFM NEK6 NEK8 NELFE NELL2 NES NETO2 NEU1 NEU4 NEUROD1 NEUROD2 NEUROD6 NFIA NFIB NFIX NFKB1 NFKBIA NFKBIE NHERF2 NHLH1 NICOL1 NID1 NINJ1 NIT2 NKAIN3 NKAIN4 NKD2 NKG7 NKTR NKX2-2 NMB NME1 NNAT NOP10 NOP53 NOTCH4 NOVA1 NPAS3 NPC1 NPC2 NPL NPM1 NPY NQO1 NQO2 NR1D1 NR2F1 NR3C1 NR4A2 NRBF2 NRBP1 NRCAM NREP NRG1 NRIP3 NRN1 NRP1 NRP2 NRROS NRXN1 NSD3 NSG1 NSG2 NSMAF NSMCE1 NT5DC2 NTAN1 NTM NTRK3 NUCB2 NUCKS1 NUDC NUDT1 NUDT14 NUDT5 NUMB NUP214 NUSAP1 NXPH1 OAZ1 OCIAD2 ODC1 OGFRL1 OLA1 OLFM2 OLFML3 OLIG1 OLIG2 OLR1 ORC6 OST4 OSTF1 OTOA OTUD1 P2RX4 P2RX7 PA2G4 PABPC4 PAFAH1B3 PAG1 PAICS PAIP2 PAK3 PAK5 PALLD PALMD PAQR5 PARK7 PARP1 PARVB PARVG PAXX PBK PBX1 PCBD1 PCBP3 PCDH1 PCDH12 PCDH17 PCDH18 PCDH9 PCLAF PCNA PCSK1N PCYT2 PDCL PDCL3 PDE3A PDE4B PDE4DIP PDGFRA PDGFRB PDIA3 PDIA6 PDLIM3 PDLIM4 PDLIM7 PDPN PDSS1 PDXK PEA15 PEBP1 PECAM1 PEG10 PELI1 PELO PENK PEPD PFDN4 PFDN5 PFKL PFKP PFN1 PFN2 PGAP1 PGF PGK1 PGRMC1 PHACTR1 PHF14 PHGDH PHIP PHLDA1 PHLDA2 PHLDA3 PHPT1 PHYHIPL PI4K2A PICALM PID1 PIEZO2 PIK3AP1 PIK3CG PIK3R5 PILRA PIM3 PIMREG PIN1 PIN4 PJA2 PKIG PKM PLA2G15 PLA2G4C PLA2G7 PLAC9 PLAT PLAUR PLD3 PLEC PLEK PLEKHA4 PLEKHB2 PLEKHG1 PLEKHM2 PLEKHO1 PLEKHO2 PLGRKT PLIN2 PLIN3 PLK2 PLK3 PLLP PLP2 PLPP1 PLPP3 PLPP4 PLPPR1 PLSCR1 PLTP PLXDC1 PLXDC2 PLXNA2 PLXNA4 PLXND1 PMAIP1 PMP2 PMP22 PMVK PNISR PNN PNOC PNP PNRC1 PODXL PODXL2 POLD2 POLD4 POLE4 POLR2B POLR2C POLR2F POLR2I PON2 POR POU2F2 POU3F2 POU3F3 PPA1 PPARG PPCS PPDPF PPFIA2 PPFIBP1 PPIA PPIF PPP1CB PPP1R15A PPP1R17 PPP1R18 PPP2R2B PPP2R5E PPT1 PRDM1 PRDX2 PRDX6 PRKAG2 PRKCB PRKCH PRMT1 PRPF8 PRR13 PRR7 PRRC2C PRXL2B PRXL2C PSAP PSIP1 PSMA4 PSMA7 PSMB1 PSMB2 PSMB3 PSMB6 PSMB7 PSMB8 PSMB9 PSMC2 PSMC3 PSMC5 PSMD1 PSMD13 PSMD2 PSMD6 PSMD8 PSME2 PSRC1 PTGER4 PTGES3 PTGS1 PTGS2 PTMA PTMS PTN PTOV1 PTP4A2 PTPN4 PTPN6 PTPRB PTPRC PTPRD PTPRE PTPRZ1 PTS PTTG1 PXDC1 PXMP2 PYCARD PYCR1 QKI QPCT RAB10 RAB13 RAB1A RAB20 RAB29 RAB31 RAB32 RAB3A RAB3IL1 RAB3IP RAB42 RAB5A RAB5C RAB7B RAB8B RABGGTB RAC2 RAC3 RAD21 RALA RALGAPA2 RALY RAMP1 RAMP2 RAN RANBP1 RAP1A RAP1B RAP2B RAPGEF1 RAPGEF4 RAPGEF5 RARRES2 RASAL2 RASD1 RASGRP3 RASIP1 RASSF8 RB1 RBBP7 RBFOX1 RBFOX2 RBFOX3 RBM3 RBM47 RBM6 RBMS1 RBMX RBP1 RBPJ RBPMS RBX1 RCN2 REEP5 REL RELB RELT RENBP RESF1 REV3L RFC2 RFC4 RFFL RGCC RGL1 RGS1 RGS10 RGS16 RGS17 RGS19 RGS2 RGS20 RGS3 RGS5 RGS6 RHBDF2 RHEB RHOA RHOB RHOC RHOG RIC3 RICTOR RILPL2 RIN2 RIN3 RNASE1 RNASEH2B RNASET2 RNF114 RNF13 RNF130 RNF135 RNF145 RNF149 RNF157 RNF180 RNF213 RNPEPL1 ROBO2 ROCK1 RPA3 RPAIN RPL10 RPL10A RPL11 RPL12 RPL13 RPL13A RPL15 RPL18A RPL19 RPL21 RPL22 RPL22L1 RPL23 RPL23A RPL24 RPL27 RPL27A RPL28 RPL29 RPL3 RPL30 RPL31 RPL32 RPL34 RPL36AL RPL37 RPL37A RPL38 RPL39 RPL39L RPL4 RPL41 RPL5 RPL6 RPL7 RPL7A RPL8 RPL9 RPLP0 RPLP1 RPLP2 RPN2 RPS10 RPS11 RPS12 RPS13 RPS14 RPS15 RPS15A RPS16 RPS17 RPS18 RPS19 RPS19BP1 RPS2 RPS20 RPS23 RPS24 RPS25 RPS27 RPS27A RPS27L RPS28 RPS29 RPS3 RPS3A RPS4X RPS5 RPS6 RPS6KA1 RPS7 RPS9 RPSA RRAGC RRAGD RRM1 RRM2 RRS1 RSBN1 RSBN1L RSF1 RSL24D1 RSRC2 RTF1 RTN1 RTN3 RTRAF RUFY2 RUFY3 RUNDC3B RUNX1 RUVBL1 RUVBL2 RWDD1 RYBP S100A1 S100A10 S100A11 S100A13 S100A16 S100A2 S100A4 S100A6 S100A9 S100B SAE1 SAMHD1 SAMSN1 SARAF SASH3 SAT1 SCAMP2 SCARB2 SCCPDH SCD SCD5 SCG2 SCG3 SCG5 SCGN SCIN SCML1 SCOC SCRG1 SDC2 SDCBP SDCCAG8 SDF4 SDS SDSL SEC11C SEC62 SELENOH SELENOK SELENOM SELENOT SELENOW SEM1 SEMA3E SEMA5A SEPHS2 SEPTIN11 SEPTIN9 SERF2 SERINC5 SERPINB1 SERPINB6 SERPINE2 SERPINF1 SERPINH1 SET SETBP1 SEZ6 SF3B6 SFPQ SFRP1 SFRP2 SFXN5 SGK1 SGO1 SH2B3 SH2D3C SH3BGRL SH3BGRL3 SH3BP1 SH3BP2 SH3BP5 SH3GLB1 SH3KBP1 SHC3 SHISA9 SHKBP1 SHTN1 SIPA1L2 SIRPA SIRT2 SIVA1 SKAP2 SKP1 SLA SLAMF7 SLC11A1 SLC11A2 SLC15A3 SLC16A3 SLC17A5 SLC17A7 SLC1A2 SLC1A3 SLC25A18 SLC25A3 SLC25A4 SLC25A5 SLC25A6 SLC2A1 SLC2A13 SLC2A3 SLC2A4RG SLC30A1 SLC31A2 SLC32A1 SLC35E2B SLC35F1 SLC37A2 SLC38A5 SLC3A2 SLC40A1 SLC43A3 SLC44A1 SLC4A2 SLC4A7 SLC50A1 SLC5A3 SLC6A12 SLC6A6 SLC7A11 SLC7A7 SLC7A8 SLCO2B1 SLIRP SLITRK2 SMAD1 SMAGP SMARCB1 SMARCD3 SMC2 SMC3 SMC4 SMCO4 SMIM12 SMIM29 SMIM30 SMS SMTN SNAP25 SNAPC1 SNCA SNRNP40 SNRPA SNRPB SNRPD1 SNRPD3 SNRPE SNRPF SNRPG SNRPN SNTG1 SNX3 SNX7 SNX8 SNX9 SOAT1 SOCS3 SOCS6 SOD2 SORBS2 SOX10 SOX11 SOX17 SOX18 SOX2 SOX3 SOX4 SOX6 SOX7 SOX8 SOX9 SP100 SP9 SPAG16 SPARC SPARCL1 SPATS2 SPATS2L SPC25 SPG21 SPHK1 SPI1 SPP1 SPRY2 SPSB1 SPSB3 SPTBN1 SQOR SQSTM1 SRGAP1 SRGAP3 SRGN SRI SRP9 SRRM2 SRSF11 SRSF2 SRSF3 SRSF4 SRSF7 SRSF8 SSB SSBP1 SSBP2 SSR3 SSRP1 SSTR2 ST3GAL1 ST3GAL5 ST3GAL6 ST6GAL1 ST6GALNAC4 ST8SIA5 STARD3 STAT3 STC1 STING1 STK10 STK40 STMN1 STMN2 STMN4 STOM STOML2 STX11 STX3 STX4 STX7 STXBP2 SUB1 SULF2 SUMO2 SUN2 SUSD1 SVIL SVIP SWAP70 SYF2 SYK SYNE2 SYNGR2 SYNM SYP SYPL1 SYT1 SYT17 SYT6 TACC1 TAF1D TAF7 TAGLN TAGLN2 TAGLN3 TALDO1 TANC2 TANK TAOK3 TBC1D2 TBC1D9B TBCB TBR1 TBX2 TBX3 TBXAS1 TCEAL7 TCF4 TCIM TCIRG1 TCP1 TDP2 TEAD1 TEAD2 TECR TEK TENT5A TERF2IP TES TEX264 TFDP2 TFEC TFPI TFPT TFRC TGFB1 TGFB1I1 THEMIS2 THOC7 THY1 THYN1 TIAM2 TIE1 TIMP1 TIMP3 TKT TLCD3B TLE4 TLN1 TLNRD1 TLR4 TM2D2 TM4SF1 TM4SF18 TMA16 TMA7 TMBIM1 TMBIM4 TMBIM6 TMC6 TMED5 TMED9 TMEFF2 TMEM100 TMEM106C TMEM109 TMEM123 TMEM134 TMEM141 TMEM147 TMEM14C TMEM158 TMEM204 TMEM230 TMEM255B TMEM273 TMEM70 TMEM9 TMEM97 TMEM98 TMEM9B TMIGD3 TMPO TMSB10 TMSB15A TMSB4X TMT1B TMUB1 TMX1 TNC TNFAIP2 TNFRSF12A TNFRSF14 TNFRSF18 TNFRSF1A TNFRSF1B TNFRSF21 TNFRSF4 TNFSF15 TNIP1 TNR TNRC6B TNS3 TOM1 TOMM20 TOMM7 TOP2A TOR4A TPD52L2 TPM2 TPM3 TPP1 TPRKB TPST1 TPT1 TPX2 TRA2B TRADD TRAF1 TRAF4 TRAP1 TREM2 TRIB2 TRIM2 TRIM41 TRIM47 TRIM9 TRIO TRIP6 TRIR TRPV2 TSC22D1 TSC22D3 TSEN15 TSPAN4 TSPAN7 TSPO TTC3 TTC9B TTYH1 TTYH3 TUBA1A TUBA1B TUBA1C TUBB TUBB2A TUBB2B TUBB4B TUBB6 TUBG1 TUT7 TWF2 TXN TXNIP TXNL1 TYMP TYMS TYROBP UAP1L1 UBA2 UBA52 UBB UBC UBE2B UBE2C UBE2D3 UBE2F UBE2J1 UBE2S UBE2T UBE2V2 UBE2Z UBL5 UBQLN2 UCHL1 UCP2 UGDH UHRF1 UNC93B1 UPP1 UQCR10 UQCRC1 UQCRC2 UQCRH USF2 USP1 USP53 VAMP2 VAMP3 VAMP5 VAMP8 VAPA VASP VAT1 VDAC3 VGF VIM VIP VKORC1 VPS29 VRK1 VSIG2 VSIR VTI1B WARS1 WAS WASF2 WDR1 WDR18 WIPF1 WIPI1 WSB1 WWTR1 XRCC5 XRN2 YAF2 YBX3 YIF1A YPEL5 YTHDC1 YWHAH YWHAQ ZBTB20 ZBTB38 ZBTB43 ZBTB7A ZC2HC1A ZC3H15 ZCCHC17 ZCCHC24 ZDHHC12 ZEB2 ZFAND2A ZFAND5 ZFHX3 ZFHX4 ZFP36 ZFP36L1 ZFP36L2 ZIC2 ZMAT3 ZMYND8 ZNF148 ZNF267 ZNF292 ZNF428 ZNF430 ZNF462 ZNF503 ZNF524 ZNF622 ZNF638 ZNF704 ZNF804A ZNF821 ZWINT
Column: 41467_2024_48118_MOESM5_ESM.xlsx-Significant_CellType_Markers-External_Gene_Name

Paper: PMC11079006 (part 2 of 3)
